Paper: PMC6972590
Gene lists read by software from the paper's tables and supplementary files (Rummagene). Names were converted to human gene symbols, whatever the organism studied; row order is not kept.

Column: JOR-38-92.nxml--Genes
Caption: Real‐time polymerase chain reaction (PCR) for gene expression was assessed using gene‐specific primers (Table **2**)  Primers Used for Real‐Time Polymerase Chain Reaction (PCR) AnalysisGAPDHTNCSCXCOMPDCNCOL1A1POU5F1 (OCT4)NANOGSOX2CD44NT5E (CD73)MCAM (CD146)ALCAM (CD166)
Genes (9): CD44 COL1A1 COMP DCN GAPDH NANOG SCX SOX2 TNC
